Gene lists read by software from the paper's tables and supplementary files (Rummagene). Names were converted to human gene symbols, whatever the organism studied; row order is not kept.

Genes (18): LARP1B, PGM1, ATR, ARHGAP15, USP21, NEK2, WDFY3, XPO5, CAMKK1, XRN1, RAB9A, NET1, CDC6, PGLS, RICTOR, STK38, MARK2, SLC7A7
Column: nihms543899.pdf-0-DCLK1

Paper: PMC3934366
